Paper: PMC7307829 (part 1 of 2)
Source: Rummagene, which extracts columns of genes from supplementary tables. Genes are given as human symbols even where the study used another organism, and not in the table's order.

Column: Supplementary_Data2.xlsx-1_1_FC-Unnamed_5
Caption: the -kMAD score of each cell line was calculated and sorted using scatter plots (**Fig. S1**)
Genes (2263): AAGAB, ABCB9, ABCC2, ABCC3, ABCC4, ABCF2, ABHD8, ABI1, ABL1, ABTB1, ABTB3, ACAA1, ACAD11, ACADVL, ACBD3, ACCS, ACD, ACER3, ACKR3, ACLY, ACO2, ACOT13, ACOT2, ACOX1, ACP1, ACP2, ACSL3, ACTA2, ACTB, ACTL6A, ACTR1A, ACTR2, ACVR1, ACVR1B, ACY1, ACYP1, ADA, ADAM10, ADAM15, ADAM19, ADAMTS1, ADAT1, ADCK2, ADCY3, ADD3, ADGRF4, ADGRG1, ADK, ADM, ADNP, ADORA1, ADORA2B, ADSS2, AEN, AFF1, AGAP3, AGFG1, AHCTF1, AHNAK, AIFM1, AIM2, AKAP11, AKAP7, AKIP1, AKIRIN1, AKR1B1, AKR1C3, AKT1, ALB, ALDOA, ALDOC, ALG10B, ALG3, ALPK2, ALYREF, AMD1, AMMECR1, ANAPC11, ANAPC7, ANGPT1, ANGPTL2, ANGPTL4, ANKFY1, ANKRD33, ANKRD37, ANKRD46, ANKRD54, ANKS1A, ANKZF1, ANLN, ANP32B, ANXA2, ANXA8, AOX1, AP1G1, AP1S1, AP3M1, AP3M2, AP3S2, APBB3, APCDD1L, APEX1, APH1B, APP, APRT, ARC, ARF4, ARHGAP1, ARHGAP11A, ARHGAP19, ARHGAP21, ARHGDIA, ARHGEF3, ARID5B, ARL13B, ARL2, ARL2BP, ARL4A, ARL6IP1, ARL6IP5, ARL6IP6, ARMC1, ARMCX3, ARMH3, ARNT2, ARPC1B, ARPC3, ARPC4, ARPP19, ARRDC3, ARRDC4, ARV1, ASAP1, ASB8, ASCC1, ASCC2, ASCC3, ASF1B, ASPH, ASPM, ASPSCR1, ASXL2, ATAD1, ATAD2, ATAD3A, ATF3, ATF6, ATG16L1, ATG4B, ATG7, ATN1, ATOSA, ATP11B, ATP13A1, ATP1A1, ATP1B3, ATP2A2, ATP2C1, ATP5IF1, ATP5MC2, ATP5MJ, ATP5PB, ATP6AP1, ATP6V0A1, ATP6V0A4, ATP6V0D1, ATP6V1C1, ATP6V1E2, ATP6V1F, ATRIP, ATXN3, AUNIP, AURKA, AURKB, AZIN1, B3GALNT1, B3GAT1, B3GNT6, B4GALT7, BABAM2, BARD1, BCCIP, BCKDHA, BCKDK, BCL2L1, BCL2L12, BCL7B, BDKRB1, BEX1, BEX4, BFAR, BHLHE40, BID, BIRC2, BIRC3, BIRC5, BLM, BLOC1S4, BLVRB, BMAL1, BMERB1, BMI1, BMPER, BNC2, BNIP3, BOK, BORA, BPHL, BRCA1, BRD7, BRF2, BRI3, BRIX1, BRMS1, BRPF1, BRSK1, BRWD1, BSCL2, BTBD1, BTBD6, BTBD7, BTG3, BTN3A2, BUB1, BUB1B, BUB3, BUD13, C10orf88, C12orf76, C18orf54, C1QTNF1, C1QTNF6, C1R, C1S, C1orf159, C1orf52, C1orf54, C2CD2, C3, C3AR1, C4orf46, C5orf34, C9orf40, CA12, CACTIN, CAD, CALCOCO2, CALD1, CALML4, CAMSAP2, CANT1, CANX, CAPN1, CAPN5, CAPNS1, CAPRIN1, CAPRIN2, CARS1, CASP3, CAST, CAT, CAV1, CAVIN1, CBFB, CBLL1, CBR3, CCAR2, CCDC102A, CCDC106, CCDC107, CCDC14, CCDC15, CCDC25, CCDC28B, CCDC32, CCDC34, CCDC74A, CCDC74B, CCDC77, CCDC80, CCDC85B, CCDC97, CCDC9B, CCL2, CCL3, CCM2, CCNA2, CCNB1, CCNB2, CCNC, CCND1, CCND3, CCNE1, CCNF, CCNK, CCNL2, CCNT2, CCNY, CCNYL1, CCP110, CCRL2, CCS, CCSER2, CCT3, CCT5, CCT6A, CCT7, CD151, CD164, CD2BP2, CD44, CD68, CD81, CD82, CDAN1, CDC16, CDC20, CDC23, CDC25A, CDC25C, CDC37, CDC42, CDC42BPB, CDC42EP1, CDC42EP2, CDC42SE1, CDC45, CDC5L, CDC7, CDCA3, CDCA4, CDCA5, CDCA7, CDCA8, CDK2, CDK20, CDK5RAP1, CDK5RAP2, CDKN2D, CDKN3, CDR2, CDT1, CEBPD, CEBPG, CELSR3, CEMIP2, CENPA, CENPE, CENPF, CENPK, CENPL, CENPM, CENPN, CENPP, CENPQ, CENPT, CENPU, CENPW, CEP128, CEP135, CEP152, CEP164, CEP41, CEP44, CEP55, CEP78, CERS6, CERT1, CES2, CFH, CFL2, CHAF1A, CHAF1B, CHCHD3, CHD1, CHD2, CHD4, CHERP, CHI3L1, CHI3L2, CHMP1A, CHMP2A, CHMP5, CHMP6, CHPF, CHRNA9, CHST10, CHST3, CHST7, CHTF18, CIAO2A, CIAPIN1, CIP2A, CIRBP, CKAP2, CKAP2L, CKAP4, CKAP5, CKLF, CKS1B, CKS2, CLASRP, CLDN12, CLDN14, CLIC4, CLIP3, CLIP4, CLN8, CLNS1A, CMKLR2, CNIH1, CNN2, CNNM2, CNOT6, CNPPD1, CNPY4, CNRIP1, CNST, CNTNAP1, COA6, COBLL1, COG3, COG5, COIL, COL16A1, COL1A1, COL1A2, COL4A2, COL5A1, COL6A2, COL6A3, COL8A1, COLGALT1, COMMD7, COMT, COPE, CORO1B, CPA4, CPAP, CPEB1, CPEB4, CPXM1, CRACR2B, CRELD1, CRIM1, CRK, CRLF3, CRTAP, CRTC3, CRY1, CRYZL1, CSE1L, CSF1R, CSF2, CSF3, CSGALNACT2, CSNK1A1, CSNK1D, CSNK1E, CSNK2A1, CSRP2, CTBP1, CTDNEP1, CTDSP2, CTDSPL, CTNNAL1, CTNNB1, CTPS1, CTPS2, CTSA, CTSB, CTSK, CTSL, CTTN, CTXN1, CUEDC1, CUL1, CUL4A, CUL4B, CXCL2, CYB561, CYB561D1, CYB5D2, CYB5R3, CYBA, CYBRD1, CYC1, CYRIB, DAB2, DACT1, DARS2, DAZAP2, DBN1, DBNL, DCAF10, DCAF6, DCAF7, DCBLD1, DCK, DCLRE1A, DCTN1, DCTPP1, DCUN1D3, DDIAS, DDIT4, DDIT4L, DDX19B, DDX28, DDX39A, DDX42, DDX46, DDX47, DDX51, DECR1, DEDD2, DEK, DENND11, DENND2B, DENND6A, DEPDC1, DEPDC1B, DEPP1, DESI1, DGKA, DHCR24, DHCR7, DHRS3, DHX30, DHX32, DHX40, DHX9, DIABLO, DICER1, DIDO1, DKC1, DKK3, DLC1, DLGAP5, DLX1, DMTF1, DMXL2, DNAAF19, DNAJB2, DNAJC12, DNAJC14, DNAJC9, DNALI1, DNM2, DNMT1, DOHH, DONSON, DPH1, DPP7, DPP9, DPYSL3, DPYSL4, DR1, DRAP1, DSCC1, DSEL, DSG2, DSN1, DST, DSTYK, DTL, DUSP12, DUSP18, DUSP3, DUT, DYNC1I2, DYNC2I2, DYNC2LI1, DYNLRB1, DYRK2, E2F2, EARS2, EBAG9, ECD, ECH1, ECI2, ECM2, ECSIT, ECT2, EEF1A1, EEF1G, EEIG2, EFEMP1, EFEMP2, EFR3A, EGR1, EI24, EIF2AK2, EIF2S2, EIF3CL, EIF3M, EIF4B, EIF4G2, ELAPOR1, ELL2, ELOVL5, EMG1, EML3, EMP3, ENC1, ENSA, ENTPD3, ENTR1, ENTREP3, EOLA2, EP300, EPAS1, EPM2AIP1, EPN1, EPN2, EPOR, ERC1, ERCC1, ERCC3, EREG, ERGIC1, ERGIC2, ERGIC3, ERI1, ERLIN2, ERP29, ESRRA, ESYT2, ETF1, ETFB, ETS1, ETV4, ETV5, EVA1C, EVI2B, EVI5L, EWSR1, EXO1, EXOC1, EXOSC10, EXOSC6, EXOSC8, EXOSC9, EXTL2, EYA4, EZH2, EZR, F2R, F2RL1, FAAP100, FAAP24, FAM111A, FAM120AOS, FAM120B, FAM13A, FAM162A, FAM217B, FAM219B, FAM3C, FAM53C, FAM78B, FAM89A, FANCB, FANCD2, FANCI, FAP, FASTKD4, FAT1, FBRS, FBXL18, FBXL20, FBXO17, FBXO3, FBXO32, FBXO5, FBXO7, FBXO8, FBXO9, FBXW11, FBXW7, FBXW9, FCRLA, FEN1, FGD1, FGF2, FGFRL1, FHIP2A, FHL2, FIBP, FICD, FILIP1L, FIRRM, FKBP2, FLNB, FLNC, FLOT2, FLRT2, FLVCR2, FMC1, FMNL2, FN1, FNTA, FOXK1, FOXM1, FPR1, FSCN1, FSD1, FSTL1, FTH1, FUT8, FXR1, FXR2, FXYD5, FYN, FYTTD1, FZD6, G0S2, G3BP2, G6PC3, G6PD, GABARAP, GABARAPL1, GALK1, GALK2, GALNT10, GALNT9, GAR1, GARRE1, GAS2L3, GASK1B, GATB, GATD1, GATD3, GBA1, GBE1, GBF1, GBP2, GCDH, GDF15, GDI1, GEM, GEMIN4, GEMIN6, GFPT2, GGCT, GID8, GINM1, GINS2, GINS3, GIT1, GIT2, GLG1, GLI2, GLIPR1, GLIPR2, GLMP, GLOD4, GLRX, GLS, GM2A, GMDS, GMNN, GNA11, GNA13, GNAQ, GNB2, GNB4, GNG12, GNL1, GNL3L, GNS, GOLM2, GOLT1B, GOSR2, GPATCH4, GPHRA, GPN2, GPR162, GPR180, GPR3, GPRC5C, GPRIN1, GPSM2, GRAMD1A, GRB10, GRB2, GRN, GRPEL1, GRWD1, GSDMD, GSN, GSPT2, GSTM1, GSTM2, GSTM4, GTF2B, GTF2E1, GTF2F2, GTF2H3, GTF2I, GTF3A, GTF3C5, GTPBP6, GTSE1, GYPC, H1-0, H1-10, H2AC18, H2AX, H2AZ1, H2BC12, H2BC21, H2BC5, H4C3, HACD2, HACL2, HADHA, HAPSTR1, HAT1, HAUS7, HAUS8, HAX1, HBP1, HCFC1R1, HDAC2, HEATR3, HEATR5B, HECTD3, HECW2, HELLS, HELZ2, HERC4, HERPUD1, HGS, HIF1A, HILPDA, HIP1, HIRIP3, HJURP, HK1, HK2, HKDC1, HLA-DMA, HLA-DPA1, HLA-DRA, HLA-DRB5, HLTF, HM13, HMBS, HMCES, HMGA1, HMGB2, HMGN2, HMGXB4, HMMR, HMOX1, HNRNPA1, HNRNPA2B1, HNRNPA3, HNRNPC, HNRNPD, HNRNPH2, HNRNPK, HNRNPR, HNRNPUL1, HOMER2, HOMER3, HOXC8, HPCAL1, HPF1, HPS1, HPS3, HPS6, HROB, HSD11B1, HSD17B8, HSDL2, HSP90AA1, HSPA13, HSPA1B, HSPA4, HSPB3, HSPD1, HSPE1, HSPH1, ICMT, IDE, IDH1, IFI16, IFI30, IFI44, IFI6, IFITM2, IFNGR2, IFRD1, IGFBP1, IGFBP6, IKBIP, IL10RB, IL11, IL11RA, IL13RA1, IL6ST, ILF2, ILF3, ILRUN, INCENP, INF2, INO80E, INPP5E, INSIG1, INTS1, INTS10, INTS12, INTS15, INTS2, INTS3, IP6K2, IPO5, IPO7, IPO9, IPPK, IQCC, IQCK, IRAK1, IRAK2, IRAK4, IRF1, IRF2BPL, IRF7, IRX5, ISG20L2, ISOC1, ISY1, ITGA2, ITGA5, ITGAV, ITGB1, ITGB3, ITGB3BP, ITGB5, ITPK1, ITPR3, ITPRIP, JAK1, JMJD1C, KANK3, KANSL1, KAT2B, KAT6A, KATNB1, KCNK3, KCNS3, KCTD10, KCTD11, KCTD3, KDM3A, KDM5B, KDSR, KHDRBS1, KHDRBS3, KHNYN, KIAA0319L, KIAA1217, KIF11, KIF14, KIF18A, KIF20A, KIF20B, KIF22, KIF23, KIF24, KIF2C, KIF3B, KIF4A, KIF5C, KIFAP3, KIFC1, KLC1, KLF10, KLF9, KLHDC3, KLHL21, KLHL3, KLHL5, KLK3, KMT2E, KNSTRN, KNTC1, KPNA2, KPNA6, KRABD3, KRT24, KRT34, KRT80, KTI12, KYNU, LACTB, LAMA4, LAMA5, LAMTOR1, LARP4, LARP4B, LASP1, LCLAT1, LCMT1, LCOR, LDHA, LDOC1, LEF1, LEPROT, LEPROTL1, LETMD1, LFNG, LGALS3, LGALS3BP, LGR4, LHPP, LIAT1, LIMA1, LIMK1, LIMS1, LIPA, LITAF, LMAN1, LMNA, LMNB2, LONP1, LOX, LOXL3, LRBA, LRP8, LRR1, LRRC20, LRRC28, LRRC45, LRRC8E, LRRCC1, LRSAM1, LSM1, LSM12, LSM7, LTAP1, LTBR, LUM, LUZP1, LYAR, LYN, LYPLA1, LYPLAL1, LYSET, LZTFL1, MACROH2A1, MAD2L1, MAD2L1BP, MAD2L2, MAEA, MAF, MAFB, MAFF, MAFG, MAGED2, MAGED4B, MAK16, MAN1B1, MANEA, MAOA, MAP1B, MAP1LC3A, MAP1S, MAP2K3, MAP3K11, MAP3K20, MAP3K3, MAP3K5, MAP3K7, MAP4K2, MAP4K3, MAP7D1, MAPK3, MAPKAP1, MAST4, MASTL, MAT2A, MAT2B, MATR3, MBD3, MBOAT2, MBTPS1, MC1R, MCM10, MCM2, MCM3, MCM4, MCM5, MCM6, MCM7, MCM8, MCRIP1, MCRS1, MCU, ME2, MEA1, MED10, MED15, MED22, MED30, MED8, MEF2D, MELK, METRNL, METTL13, METTL23, METTL3, METTL4, METTL9, MEX3D, MFAP2, MFAP4, MFF, MFGE8, MFHAS1, MFSD8, MGARP, MGAT2, MGAT4B, MGLL, MGP, MGST1, MICA, MICAL2, MICALL1, MIDN, MIEF1, MIGA2, MIMS1, MIS18A, MIS18BP1, MKI67, MKNK2, MKRN2, MME, MMGT1, MMS22L, MND1, MNS1, MOCS2, MORF4L2, MPRIP, MPZL1, MR1, MRFAP1, MRM2, MRPL21, MRPL38, MRPL43, MRPL45, MRPL52, MRPL58, MRPS12, MRPS18A, MRPS2, MRPS27, MRPS33, MRPS35, MSC, MSH6, MSMO1, MSRB2, MT1F, MT1H, MT1M, MT1X, MTA1, MTBP, MTCL2, MTERF3, MTF1, MTFR2, MTHFD1, MTHFD2L, MTMR14, MTMR4, MTREX, MTSS1, MTX1, MUC1, MVB12A, MXD3, MXD4, MXI1, MXRA7, MYBL1, MYC, MYL9, MYLK, MYO18A, MYO1C, MYO1E, MYOF, MZT1, NAA50, NAB1, NABP2, NAGLU, NAMPT, NAP1L1, NAP1L4, NASP, NAV2, NBR1, NCAPD2, NCAPD3, NCAPG, NCAPH2, NCKAP1, NCKIPSD, NCOA4, NCOA5, NCOA6, NCS1, NCSTN, NDC1, NDC80, NDE1, NDN, NDRG1, NDRG3, NDST1, NDST2, NDUFA10, NECAP1, NECAP2, NEDD4, NEDD4L, NEIL3, NEK2, NELFB, NEMP1, NEO1, NET1, NETO2, NEURL1B, NFAT5, NFATC2IP, NFIB, NFKBIZ, NFS1, NFX1, NFYC, NGRN, NHLRC3, NIBAN1, NIBAN2, NICN1, NIF3L1, NIPA1, NIPAL3, NKIRAS1, NKIRAS2, NLK, NMB, NME2, NMRK1, NMU, NNMT, NOA1, NOC4L, NOL6, NOMO3, NOP56, NPHP3, NPTXR, NQO1, NR1H3, NR2C2AP, NREP, NRGN, NRIP3, NRXN2, NSF, NSMCE4A, NT5C, NTAQ1, NTNG1, NUCB1, NUCKS1, NUDC, NUDT1, NUDT11, NUDT15, NUDT7, NUDT9, NUF2, NUP107, NUP153, NUP155, NUP160, NUP188, NUP205, NUP214, NUP35, NUP43, NUP54, NUP85, NUP88, NUP93, NUSAP1, NXPE3, OBI1, ODAPH, ODC1, ODF2, OGFOD1, OGT, OIP5, OLFML2B, OPN3, ORC3, ORC6, OSBPL9, OSGIN1, OSMR, OSR1, OSTC, OTUB1, OTUD4, OXSR1, P2RX6, P3H2, P4HA1, P4HA2, PA2G4, PAAF1, PABIR1, PABIR2, PABPC4, PABPC5, PAFAH2, PAG1, PAGR1, PAK2, PAM, PAMR1, PAPSS1, PAPSS2, PAQR3, PAQR4, PARL, PARP1, PARP10, PARP2, PARP3, PARP8, PARPBP, PBK, PBX3, PCBP2, PCDH17, PCED1B, PCGF2, PCLAF, PCM1, PCMTD2, PCNA, PCNT, PCOLCE2, PDCD1LG2, PDCD6IP, PDIA6, PDLIM7, PDPK1, PDPN, PDS5A, PDSS1, PDXK, PEDS1-UBE2V1, PEG10, PEX16, PEX2, PFKFB3, PFKFB4, PGAM1, PGD, PGM1, PGM2, PGM3, PHB2, PHC2, PHEX, PHF11, PHF19, PHF2, PHF21A, PHF23, PHIP, PHKB, PHLDA1, PHLDB1, PHYH, PI4KA, PIAS1, PICALM, PIF1, PIGO, PIGQ, PIK3C2A, PIK3CB, PIK3R2, PIMREG, PINK1, PIP4K2B, PITPNA, PITPNC1, PITPNM1, PITRM1, PKIG, PKM, PKMYT1, PKP4, PLAAT4, PLAG1, PLAGL2, PLCXD1, PLD3, PLD6, PLEKHA3, PLEKHB2, PLIN3, PLK1, PLK4, PLOD1, PLOD2, PLP1, PLP2, PLPBP, PLPP1, PLPP3, PLSCR3, PLTP, PMEPA1, PMP22, PNKD, PNMA2, PNN, PNPO, PNRC2, POC1A, POC5, POFUT1, POFUT2, POFUT4, POGK, POGLUT1, POGLUT2, POLA1, POLA2, POLD1, POLD4, POLE, POLE2, POLQ, POLR1E, POLR2A, POLR2B, POLR2C, POLR2D, POLR3A, POLR3E, POLR3G, POLR3K, POLRMT, POMGNT2, POMT2, POP7, POTEE, POTEF, PPARGC1B, PPAT, PPFIA1, PPFIA4, PPIA, PPIE, PPIH, PPIL3, PPM1F, PPM1G, PPP1CB, PPP1R11, PPP1R12C, PPP1R3C, PPP6R1, PRC1, PRCC, PRDX2, PRDX5, PRELID1, PREX1, PRICKLE2, PRIM1, PRKAB1, PRKAB2, PRKAG1, PRKAG2, PRKAR1A, PRKAR2A, PRKCD, PRKCSH, PRKDC, PRMT2, PRMT5, PRMT9, PRNP, PROSER1, PRPF38A, PRPF6, PRPS2, PRR11, PRR14, PRRC2A, PRRT3, PRRX1, PRTFDC1, PSAP, PSIP1, PSMB8, PSMC1, PSMC4, PSMD10, PSMD13, PSMD3, PSMD7, PSME2, PSMG1, PSRC1, PTGES3, PTGFRN, PTGR1, PTHLH, PTMA, PTPA, PTPDC1, PTPN13, PTPRE, PTPRN, PTPRN2, PTRH2, PTTG1, PTTG1IP, PVR, PWWP2B, PXN, QDPR, QNG1, QPRT, QSOX2, R3HDM1, RAB11FIP5, RAB13, RAB23, RAB24, RAB27A, RAB28, RAB2A, RAB2B, RAB3IP, RAB40B, RAB40C, RAB5C, RAB8A, RABGGTB, RABL6, RAC2, RACGAP1, RAD21, RAD23A, RAD51AP1, RAD54B, RAD54L, RAE1, RAET1G, RAF1, RALB, RALY, RANBP1, RANGAP1, RAP1GDS1, RAPGEF6, RAPH1, RARA, RASA2, RASSF1, RASSF5, RBBP4, RBBP7, RBBP8, RBFOX2, RBM12, RBM15, RBM17, RBM23, RBM26, RBM3, RBM4, RBM42, RBM6, RBMS1, RBPJ, RBPMS, RCAN1, RDH13, RDH5, RECQL, RECQL4, REEP4, REPIN1, RERE, RETSAT, REX1BD, RFC3, RFC4, RFC5, RFFL, RFXANK, RGS17, RGS20, RGS3, RHBDD1, RHBDF1, RHBDF2, RHNO1, RHOC, RHOT1, RHOT2, RIMKLB, RIMS3, RIOK3, RIOX2, RITA1, RMI1, RMI2, RNASEH2A, RNASEK, RNASEL, RNASET2, RNF112, RNF114, RNF126, RNF138, RNF167, RNF170, RNF26, RNF38, RNF4, RNF40, RNFT1, RNFT2, RNGTT, RNPS1, RO60, ROCK2, RPA2, RPA3, RPL12, RPL13, RPL14, RPL39L, RPL6, RPL8, RPLP0, RPRD2, RPS6KA3, RPS6KA5, RPS6KB2, RPUSD3, RRAD, RRAGA, RRAGC, RRAGD, RRAS, RRM1, RRP1, RSPH3, RTKN, RTL8B, RTL8C, RUMY4, RUSC2, RUSF1, RXRA, RXRB, S100A11, S100A13, S100A3, S100A4, S100A6, S1PR3, SAAL1, SAC3D1, SACK1D, SACS, SAE1, SAMD4B, SAMD9, SAPCD2, SASH1, SASS6, SCAF11, SCAND1, SCARA3, SCD, SCML1, SCRN1, SDF4, SEC14L1, SEC24B, SEC24D, SEC31A, SEC61B, SEC61G, SECISBP2L, SELENON, SEMA3C, SENP5, SERBP1, SERINC1, SERP1, SERPINB6, SERPINB7, SERPINE2, SERTAD2, SERTAD3, SETD1A, SEZ6L2, SF3B1, SF3B2, SFXN1, SFXN3, SGO1, SGO2, SGSH, SGTA, SH2B3, SH3BGRL3, SH3GL1, SH3GLB2, SH3PXD2A, SHC1, SHFL, SHLD2, SIDT2, SIGMAR1, SIK1, SIL1, SIRPA, SIRT6, SIVA1, SIX4, SIX5, SKA1, SKP2, SLBP, SLC12A8, SLC12A9, SLC15A3, SLC16A3, SLC20A1, SLC22A4, SLC25A13, SLC25A20, SLC25A26, SLC25A3, SLC25A36, SLC26A6, SLC27A3, SLC29A1, SLC2A1, SLC2A3, SLC2A6, SLC30A1, SLC33A2, SLC35D2, SLC35F2, SLC35F6, SLC36A1, SLC38A1, SLC39A3, SLC39A6, SLC39A8, SLC3A2, SLC41A1, SLC43A3, SLC44A1, SLC6A8, SLC71A1, SLC71A2, SLC75A1, SLC7A11, SLC7A5, SLC9A1, SLCO2B1, SLF1, SLF2, SLFN11, SLFN5, SLITRK5, SLX1A, SMAD3, SMAD5, SMAD7, SMAGP, SMAP1, SMARCC2, SMC2, SMC3, SMC4, SMG7, SMIM14, SMIM3, SMIM7, SMOC1, SNAI2, SNAP23, SNAP25, SNAP47, SNAPC2, SNF8, SNRNP35, SNRNP40, SNRNP70, SNRPA1, SNRPN, SNTB1, SNTB2, SNU13, SNX12, SNX22, SNX5, SOD2, SON, SORD, SOX15, SP110, SP2, SP3, SP4, SPACA6, SPAG4, SPAG9, SPATA20, SPC24, SPC25, SPDL1, SPG21, SPHK1, SPNS1, SPP1, SPRING1, SPRYD3, SPSB3, SPTBN1, SPTLC1, SQOR, SRF, SRGAP1, SRGAP2, SRGN, SRP14, SRPK1, SRPK2, SRPX2, SRR, SRRM1, SRRM2, SRSF1, SRSF2, SRSF4, SRSF6, SS18, SSBP4, SSR2, ST3GAL1, ST3GAL2, ST3GAL4, ST8SIA5, STAG2, STAT2, STAT3, STAU1, STC1, STIL, STMN1, STOM, STRADA, STRBP, STT3B, STX10, STX16, STX1A, STX8, STXBP1, SUGP2, SULT1A3, SUMF1, SUMF2, SURF4, SUZ12, SV2A, SVEP1, SYNDIG1, SYPL1, SYS1, SYT11, SYTL2, SYTL4, TACC3, TAF13, TAF2, TAF4, TAF7, TAGLN3, TANGO2, TARBP2, TARDBP, TATDN3, TAX1BP1, TAX1BP3, TBC1D2, TBC1D22A, TBC1D23, TBC1D31, TBCE, TBX2, TCEA1, TCEA2, TCEAL1, TCEAL3, TCEAL8, TCERG1, TCF20, TCF25, TCF3, TCIM, TCP1, TCP11L1, TCTN3, TDO2, TEDC2, TENT5A, TENT5C, TESK1, TEX30, TFDP1, TFPI, TFRC, TGFA, TGFB1I1, TGFB2, TGFBI, TGFBR2, TGFBR3, TGIF1, THAP10, THBS2, THBS3, THOC3, THOP1, TIAL1, TIMM10, TIMM21, TIMP1, TIMP3, TIPE3, TIPIN, TIPRL, TJP2, TK1, TLCD3A, TLE5, TLK1, TLN1, TM2D3, TM4SF1, TM9SF4, TMBIM1, TMED10, TMED3, TMED5, TMEFF2, TMEM106C, TMEM109, TMEM11, TMEM115, TMEM119, TMEM134, TMEM141, TMEM150A, TMEM154, TMEM17, TMEM175, TMEM179B, TMEM184C, TMEM192, TMEM201, TMEM205, TMEM209, TMEM217, TMEM255A, TMEM259, TMEM41A, TMEM42, TMEM45A, TMEM54, TMEM62, TMEM64, TMEM69, TMEM71, TMEM87B, TMEM97, TMEM9B, TMSB15A, TMTC1, TMUB1, TMUB2, TNFAIP1, TNFRSF10B, TNFRSF9, TNK2, TNPO1, TNPO3, TNRC6A, TNRC6B, TOB1, TOLLIP, TOM1, TOM1L2, TOP1MT, TOP2A, TOPBP1, TOR1AIP1, TOR3A, TOR4A, TP53BP1, TP53INP1, TP53INP2, TP53RK, TPCN2, TPD52L2, TPM1, TPM3, TPMT, TPX2, TRA2B, TRADD, TRAF2, TRAF3IP2, TRAIP, TRAPPC1, TRAPPC11, TRAPPC14, TRAPPC2, TREM1, TRIB1, TRIM16, TRIM23, TRIM37, TRIM38, TRIM44, TRIM5, TRIM56, TRIM8, TRIML2, TRIP13, TRIR, TRMT1, TRMT5, TRMT61A, TROAP, TRPM4, TRRAP, TSC22D1, TSC22D2, TSEN2, TSEN54, TSKU, TSNAX, TSPAN10, TSPAN17, TSPAN3, TSPAN31, TSPAN4, TSPO, TST, TTC8, TTF2, TTI1, TTK, TTPAL, TUBA1C, TUBA4A, TUBB, TUBB3, TUBB6, TUBG1, TUBG2, TUBGCP4, TUSC2, TUT7, TXNDC5, TXNIP, TXNRD1, TYMS, TYRO3, TYW3, UAP1, UBA3, UBA52, UBA6, UBA7, UBAP2L, UBC, UBE2C, UBE2E1, UBE2E3, UBE2F, UBE2H, UBE2L6, UBE2T, UBE2Z, UBL4A, UBL7, UBQLN1, UBR7, UBTF, UBXN6, UCHL5, UCKL1, UFM1, UGDH, UHMK1, UHRF1, ULK1, UNG, UPF1, UPF3A, UPF3B, UPK3BL1, UPRT, UQCC1, UQCRC1, UROS, USP1, USP13, USP14, USP21, USP33, UST, VAMP1, VAMP5, VAT1, VCAN, VEGFB, VGF, VIRMA, VOPP1, VPS13C, VPS18, VPS28, VPS36, VPS41, VPS4A, VRK1, VRK3, VWA5A, WASF2, WASHC2C, WBP1, WBP11, WDR1, WDR18, WDR20, WDR45, WDR45B, WDR47, WDR48, WDR5, WDR62, WDR82, WFDC3, WFS1, WIPI2, WLS, WNT10B, WNT7B, WTAP, XIAP, XPO1, XPO4, XPO6, XPOT, XPR1, XRCC1, XRCC3, XXYLT1, YBEY, YBX1, YEATS4, YIF1A, YIPF1, YIPF3, YJU2B, YME1L1, YWHAG, YWHAH, YWHAZ, ZBTB38, ZBTB42, ZBTB45, ZBTB5, ZC3H12A, ZCCHC14, ZCCHC17, ZCCHC24, ZDHHC1, ZDHHC13, ZDHHC14, ZDHHC6, ZDHHC9, ZFAND6, ZFP36, ZFP36L1, ZFYVE26, ZFYVE27, ZHX1, ZIC2, ZMAT2, ZMAT3, ZMIZ1, ZNF2, ZNF212, ZNF22, ZNF286A, ZNF331, ZNF358, ZNF384, ZNF419, ZNF428, ZNF512B, ZNF653, ZNF654, ZNF664, ZNF669, ZNF777, ZNF783, ZNFX1, ZNG1E, ZNHIT1, ZP1, ZRANB1, ZSWIM3, ZSWIM4, ZWILCH, ZWINT, ZYX
